Paper: PMC3509056
Source: Rummagene, which extracts columns of genes from supplementary tables. Genes are given as human symbols even where the study used another organism, and not in the table's order.

Column: z384951.nxml--Chain_length
Caption: **Table 1**  Potency values for short-chain fatty acids in various assays at human and bovine orthologs of FFA2 and FFA3HumanC1C2C3C4C5C6C7C8C9
Genes (7): C2, C3, C9, C7, C4A, C5, C6
